Paper: PMC11556679
Source: Rummagene, which extracts columns of genes from supplementary tables. Genes are given as human symbols even where the study used another organism, and not in the table's order.

Column: pone.0313343.s001.docx-1-Gene
Genes (95): AGL ALAD ALDH2 AMOTL2 ANK2 ANKRD33B ANO6 ARHGAP21 ARHGAP29 ATP7B BANF1 BCR C1QTNF6 CAPNS1 CCAR1 CCDC57 CD34 CHIC2 CHST9 CISH CLCN3 CREB3L1 CTSG DCSTAMP DGKH DUSP26 EGF ENDOD1 EPOR F13A1 FBXO38 FZD7 GATA2 GCK GNAZ GP1BB GSN HCAR2 HECA ITGA2B ITGB1 ITGB3 KDR LTBP1 MAPK6 MERTK MGAT4B MMRN1 MPO NCK2 NCKAP1 NLK NSG1 PADI3 PELO PHF14 PINK1 PLS1 PRKG1 PTGS1 RBPMS2 RTN4 SAMD12 SCIN SDF4 SEPTIN5 SERPINE1 SHANK3 SIAE SLC24A3 SLPI SRSF10 ST6GALNAC4 STON2 TBC1D7 THBS1 TMEFF2 TMEM117 TMEM156 TMT1A TRA2A TRNT1 TSPAN9 TTYH3 TUBB1 TUBE1 TXLNA TXLNB UBE2D2 VCL VPS41 VSIG10 ZCCHC3 ZMAT4 ZSCAN20
